Gene lists read by software from the paper's tables and supplementary files (Rummagene). Names were converted to human gene symbols, whatever the organism studied; row order is not kept.

Genes (17): GSTK1, TPPP3, KRT18, PACSIN2, RPL35A, SLC16A1, CSRP1, CRYAB, ASAH1, CD44, ACTC1, ATP6V1B1, DES, ATP6V1E1, PRPH, EFHD1, PCK2
Column: 12864_2019_6353_MOESM5_ESM.xlsx-Sheet1-Unnamed_1
Caption: growth, and viability [48, 49]. Maternal-embryo cross-talk is first detected in the implantation window [**5**]  Additional file 5: Table S5. List of DEPs associated to extracellular vesicular exosome

Genes (12): SERPING1, SELENBP1, TIMP1, CRYM, TGM2, C8A, FETUB, AEBP1, COL14A1, DPP4, RAB3B, QSOX1
Column: 12864_2019_6353_MOESM5_ESM.xlsx-Sheet1-Unnamed_4

Genes (30): CTSZ, GRN, ARHGDIB, BPI, SCPEP1, SOD1, PDHB, ATP6V0D1, CTSB, BPHL, ERP29, ASAH1, GOT1, ASS1, GALM, ALDH3A2, GRP, GLB1, GLA, CTSC, SPR, TPMT, GALK1, CA4, AKR1B1, TMEM109, DPP4, ATP6V1C1, MIF, PITPNB
Column: 12864_2019_6353_MOESM5_ESM.xlsx-Sheet1-Unnamed_7

Genes (35): BCAT1, ACTC1, SLC16A1, PAPSS2, ATP6V0A1, DOCK8, COX7C, RPS12, CD44, EFHD1, KRT18, ATP5PO, RPL35A, TRIM29, ASAH1, ATP6V1B1, ATP6V1E1, SMTN, CRYAB, TPPP3, CKMT1B, PDIA5, GSTK1, SYNM, PAPLN, PACSIN2, PRPH, PCK2, ETNPPL, DES, CSRP1, PODN, CNN1, FABP3, CRYZ
Column: 12864_2019_6353_MOESM1_ESM.xlsx-DEPs_Up-Gene
Caption: Meishan pigs (MSD72 vs. MSD49), we found 43 increased and 27 decreased proteins (Table **1**)  Additional file 1: Table S1. List of DEPs and functional enrichment analysis results for DEPs in Meishan sows

Genes (22): SLPI, SERPING1, COL14A1, HYI, C8A, DPP4, CPS1, CRYM, AEBP1, TIMP1, TGM2, SELENBP1, ANXA10, QSOX1, ITIH1, RAB3B, TSPAN14, UGP2, FETUB, FMO1, CRABP1, ENTPD1
Column: 12864_2019_6353_MOESM1_ESM.xlsx-DEPs_Down-Gene

Genes (34): CPS1, C2, C6, HSPA12A, ANXA8, CAVIN3, HPGD, CLU, RERG, TAGLN, CNN1, MAOA, TRIM29, FBN1, S100A6, MYL9, TGFBI, BASP1, HAPLN1, TPM2, CALD1, SERPINA7, FGA, SULT2A1, TNS1, PTGFRN, SORT1, H1-3, COL3A1, FBLN5, PTGIS, LAMB2, PTK7, CPB2
Column: 12864_2019_6353_MOESM2_ESM.xlsx-DEPs_Up-Gene
Caption: The comparison in Duroc pigs (DUD7**2**)  Additional file 2: Table S2. List of DEPs and functional enrichment analysis results for DEPs in Duroc sows

Genes (71): PITPNB, CTSZ, CYP11A1, NPL, ATP6V0D1, ERP29, SOD1, LIMA1, SMS, FBP1, GOT1, HSD11B2, ATP6V1B2, PLET1, OAT, EML4, ACSS1, ASAH1, ANXA10, HEXA, ACOX1, HACL2, ZFYVE21, PODN, TPMT, BPHL, ASS1, GLUL, ACAA1, BPI, SCPEP1, MANF, ATP6V1C1, SLC27A4, GLB1, PDHB, PAGE4, LSS, DPP4, CTSB, MOV10, TMEM109, GLA, ETFDH, AKR1B1, CTSC, GALM, ARHGDIB, ME1, ALDH3A2, GALK1, IGF2BP1, FDPS, DHRS7, HIP1R, CA4, CPOX, GK, SGPL1, CASP6, OSBPL9, PGAM1, FDX1, GRN, SPR, MIF, GOT2, ITGA2, IFI30, UBE2Z, HEXB
Column: 12864_2019_6353_MOESM2_ESM.xlsx-DEPs_Down-Gene
Caption: The comparison in Duroc pigs (DUD7**2**)  Additional file 2: Table S2. List of DEPs and functional enrichment analysis results for DEPs in Duroc sows

Genes (50): ATP6V1F, SLC16A1, SCP2, HP, RBM4B, S100A10, ATP2C1, GRB2, ATP6V1E1, HSPE1, COL4A2, CD44, PACSIN2, PAPLN, ANXA6, ACADM, DOCK8, RPL23, SCIN, CD93, PTGR1, SERPINA6, CBR1, APIP, PODN, RPS12, VWA1, SBDS, TUBB3, HSPB1, CALU, PCK2, CTSB, PAPSS2, UQCRFS1, COL4A1, CST3, DUSP3, TPPP3, RPS7, ATP6V0A1, ATP5PO, SRSF1, HSD17B14, LAMB1, HRG, RPL35A, AK2, CRYAB, CRYZ
Column: 12864_2019_6353_MOESM4_ESM.xlsx-DEPs_up-Gene
Caption: At day 72, 98 DEPs (56 increased and **4**)  Additional file 4: Table S4. List of DEPs and functional enrichment analysis results for DEPs at day 72

Genes (34): PTK7, AKR1C4, ITIH1, GMPR2, FMO1, ITIH2, STOM, ECHS1, H1-3, H1-5, UGP2, ST13, BASP1, SERPING1, GSN, LTA4H, CPS1, EIF3J, HAPLN1, ALDH1A1, SLPI, RAB3B, C7, SQOR, MEP1B, SELENBP1, NHLRC2, MARCKS, ANKFY1, LMNB2, H2AC7, GPI, CNDP1, FABP5
Column: 12864_2019_6353_MOESM4_ESM.xlsx-DEPs_down-Gene
Caption: At day 72, 98 DEPs (56 increased and **4**)  Additional file 4: Table S4. List of DEPs and functional enrichment analysis results for DEPs at day 72

Genes (38): AASS, SERPING1, CACNA2D1, ANXA1, GPX1, CPS1, PCOLCE, CPB2, CP, MRC2, S100A8, LUM, PAPLN, COL3A1, HRG, C3, C2, ANXA8, COL1A1, GBP1, SELENBP1, RERG, SLC39A14, COL7A1, HP, C9, CHI3L1, ACAT1, KRT10, F9, AOC3, QSOX1, SERPINA3, SERPINF1, OLFML3, COL1A2, LXN, ENTPD1
Column: 12864_2019_6353_MOESM3_ESM.xlsx-DEPs_up-Gene
Caption: DEPs (MSD49 vs. DUD49), consisting of 45 increased and 69 decreased DEPs (Additional file **3**)  Additional file 3: Table S3. List of DEPs and functional enrichment analysis results for DEPs at day 49

Genes (62): GALK1, IGF2BP1, ASS1, SCPEP1, CNDP1, TPMT, EML4, CASP6, FUCA1, CYP11A1, CLIP1, PGAM1, ITGA2, SPR, HSD11B2, DNPEP, GMPR2, ATP6V1C1, DHCR24, HIP1R, AKR1B1, ME2, CPOX, SLC25A3, FDX1, SMS, ARF5, TKFC, DIAPH1, OXSR1, NAXD, YWHAH, PACSIN2, BPI, NPL, AKR1C4, HACL2, ME1, GALM, GOT1, ACAA1, PDXK, ASAH1, ATP6V1B2, FABP5, FASN, ENTPD8, PODN, CRABP1, CTSC, HEXB, BPHL, GLA, GK, OAT, SGPL1, CAPG, SFN, HEXA, GLB1, ARHGDIB, GLUL
Column: 12864_2019_6353_MOESM3_ESM.xlsx-DEPs_down-Gene

Paper: PMC6918595
